Paper: PMC9900950
Source: Rummagene, which extracts columns of genes from supplementary tables. Genes are given as human symbols even where the study used another organism, and not in the table's order.

Column: media-5.xlsx-35_SC_4-motif_name
Caption: each rhombomere based on its gene expression and TF motif accessibility profile (Data S4, **S5**)
Genes (61): ARF4, BARX1, CDX2, CRHR2, EOMES, GLI2, GLI3, HES5, HOXA10, HOXA13, HOXA9, HOXB13, HOXB9, HOXC10, HOXC11, HOXC12, HOXC13, HOXC9, HOXD10, HOXD11, HOXD12, HOXD13, HOXD9, ISL2, MSGN1, NFIC, NKX2-5, NKX2-8, NR1H4, NR2F1, NUCB1, PBX2, POU3F2, POU3F4, RFX1, RFX2, RFX4, RFX5, RFX7, RUNX3, SOX10, SOX12, SOX13, SOX14, SOX15, SOX18, SOX2, SOX21, SOX4, SOX8, SOX9, TBX15, TBX2, TBX4, TFEB, ZBTB7B, ZBTB7C, ZNF136, ZNF140, ZNF410, ZNF684

Column: media-3.xlsx-3_HB13hpf_neural_r2-motif_name
Caption: novo search for over-represented transcription factor (TF) binding motifs in these differentially accessible regions (**Data S3**)
Genes (22): ESR2, ETV4, MEIS1, MEIS3, PBX3, PKNOX1, PRDM1, SOX10, SOX12, SOX13, SOX14, SOX15, SOX18, SOX4, SPI1, SPIB, SRF, TBX19, TEAD1, TEAD2, TEAD3, TEAD4

Column: media-3.xlsx-7_HB13hpf_neural_r5-motif_name
Caption: novo search for over-represented transcription factor (TF) binding motifs in these differentially accessible regions (**Data S3**)
Genes (52): ABI3, ADGRL1, EGR1, EGR2, EGR3, EGR4, ELF1, ETV4, FOSL2, GCM2, GLI2, GLI3, GLIS1, HIC2, HSF2, IRF7, KLF10, KLF11, KLF14, KLF16, KLF17, KLF4, KLF6, MAF, MAFA, MAFF, MAFG, MAFK, NFATC1, NFATC3, NFE2L1, NR4A2, NRL, POU2F1, POU2F2, POU2F3, POU3F2, POU5F1, POU5F1B, SP2, SP3, SP8, SP9, SPIB, SRF, ST3GAL4, TCF7L1, THAP1, VPS4B, ZKSCAN1, ZNF143, ZNF75D
